Gene lists read by software from the paper's tables and supplementary files (Rummagene). Names were converted to human gene symbols, whatever the organism studied; row order is not kept.

Genes (18): DAPK1 LRRK2 AKT1S1 ULK1 BAD STK11 DAPK3 PIM2 DAPK2 MAPK8 ATG4B PRRT2 AKT1 AMBRA1 PDK1 TFEB PINK1 ATG13
Column: main.nxml--Kinase

Paper: PMC7161711
